Source: Rummagene, which extracts columns of genes from supplementary tables. Genes are given as human symbols even where the study used another organism, and not in the table's order.

Genes (26): CYP2C19, ALB, F5, RRM2B, MPV17, IL10, MT-CO2, CYP2D6, CCL2, IFNG, IL6, CYP3A4, CYP2C9, DGUOK, NLRP3, SLC25A4, POLG, TYMP, CAT, PPBP, TWNK, FANCI, PIK3C2A, MT-CO1, EPO, HSPD1
Column: JHE2022-2282351.nxml--Gene_symbol
Caption: obtained 85 overlapping targets, which may be responsible for linezolid-induced thrombocytopenia (Figure 1 and **Table 1**)  The related target genes of linezolid-induced thrombocytopeniaTBK1CASP7AKT1CASP1PABPC1FLT1FGFR1FLT3ACHEELANECDK2IDO1ERBB2EGFRMTORAURKBCDK1CDK4NAAAAURKAZAP70SELEKITMAPK8RAD51

Genes (29): P2RX7, PIK3CD, PRKDC, CD38, CHEK1, ALOX5, MAPK14, PIK3CB, PIK3CG, STAT3, RAF1, F10, MAPK1, MT-CO3, PARP1, KLKB1, MET, JAK2, RORC, GBA1, LRRK2, MT-ND6, SYK, ASAH1, CNR2, MT-CYB, PIK3CA, PLAT, KDR
Column: JHE2022-2282351.nxml--Gene_symbol_1

Genes (25): AKT1, CDK2, FGFR1, FLT1, CDK4, EGFR, RAD51, CDK1, MAPK8, SELE, NAAA, CASP7, PABPC1, AURKA, ZAP70, CASP1, ELANE, ERBB2, ACHE, IDO1, TBK1, KIT, AURKB, FLT3, MTOR
Column: JHE2022-2282351.nxml--Gene_symbol_2

Paper: PMC9588367
